Gene lists read by software from the paper's tables and supplementary files (Rummagene). Names were converted to human gene symbols, whatever the organism studied; row order is not kept.

Genes (23): NEUROD1, INPP5D, IL6, APOE, TNF, GAB2, SORL1, PSEN1, RTN1, VSNL1, IL1B, BACE1, MAPT, ENC1, PSEN2, FGF12, GFAP, CLU, CDK2AP1, OLR1, CD33, GSK3B, TREM2
Column: mmc1.pdf-5-Symbol; mmc2.pdf-13-Symbol

Genes (24): FGF12, IL6, TNF, CD33, MAPT, VSNL1, HLA-DRB1, APOE, GSK3B, GAB2, CDK2AP1, GFAP, SORL1, CLU, IL1B, OLR1, TREM2, PSEN1, INPP5D, NEUROD1, ENC1, BACE1, PSEN2, RTN1
Column: mmc1.pdf-5-Ensembl_Gene_ID; mmc2.pdf-13-Ensembl_Gene_ID

Genes (10): THOC2, NDUFV2, PBXIP1, SDHAF3, PPP4C, CAT, CCDC57, MRPS34, PBX3, MAP3K8
Column: mmc1.pdf-7-Gene; mmc2.pdf-15-Gene

Paper: PMC12148819
